Paper: PMC11557897
Source: Rummagene, which extracts columns of genes from supplementary tables. Genes are given as human symbols even where the study used another organism, and not in the table's order.

Column: 41467_2024_51847_MOESM5_ESM.xlsx-SAINT_-_Chromatin_interactors-PreyGene
Genes (1991): A2M, AAAS, AATF, ABCA1, ABCA12, ABCC1, ABCD3, ABCF1, ABCF2, ABLIM1, ABT1, ACAT2, ACIN1, ACLY, ACTB, ACTC1, ACTL6A, ACTN1, ACTN4, ACTR2, ACTR3, ACTR5, ACTR8, ADAR, ADARB1, ADD1, ADD3, ADNP, ADNP2, AFF2, AFG2A, AFG2B, AFG3L2, AFMID, AGBL2, AGPAT5, AHCTF1, AHDC1, AHNAK, AIRIM, AKAP1, AKAP17A, AKAP8, AKAP8L, AKAP9, ALB, ALDH1L2, ALYREF, AMOT, AMOTL2, ANAPC7, ANGPTL4, ANXA1, ANXA2, ANXA4, AP2A1, AP2B1, AP2M1, AP3B1, AP4S1, APC, APCS, APOBEC3B, APOBEC3C, APOBEC3F, APOOL, AQR, ARAP1, ARAP2, ARF5, ARG1, ARGLU1, ARHGAP30, ARHGAP33, ARHGDIA, ARHGEF10, ARHGEF12, ARHGEF16, ARHGEF2, ARHGEF33, ARHGEF39, ARID1A, ARID2, ARL6IP4, ARL6IP6, ARMC3, ARMCX3, ARPC1B, ARPC3, ARPC4, ARPC5L, ART4, ASAP2, ASH2L, ASPH, ATAD1, ATAD2, ATAD2B, ATAD3A, ATAD3B, ATAD5, ATF3, ATP1A3, ATP2A2, ATP5F1A, ATP5F1B, ATP5F1C, ATP5MK, ATP5PO, ATP6AP1, ATP6V0A1, ATP6V0D1, ATP6V1A, ATP6V1B2, ATP6V1E1, ATP6V1E2, ATP6V1H, ATP8A1, ATRX, ATXN2L, AURKB, AVL9, BACC1, BAG2, BANF1, BANP, BAZ1A, BAZ1B, BAZ2A, BAZ2B, BCAS2, BCKDK, BCL7C, BCLAF1, BEND3, BEST2, BKGD, BMAL1, BMI1, BMS1, BOP1, BPI, BPTF, BRD1, BRD2, BRD4, BRD7, BRD8, BRIX1, BRMS1, BRPF1, BRPF3, BRWD1, BUB3, BUD13, BUD31, BYSL, BZW2, C11orf98, C12orf43, C18orf21, C19orf47, C19orf53, C1D, C1RL, C1orf174, C1orf35, C3, C4A, C5, C5orf24, C6orf118, C6orf120, C8orf33, C9, CAAP1, CACNA1S, CACTIN, CAD, CALM1, CAMK2D, CAMK2G, CAPRIN1, CAPZA1, CAPZA2, CAPZB, CARD19, CASKIN2, CAV1, CAVIN1, CAVIN3, CBLL1, CBX1, CBX2, CBX3, CBX4, CBX5, CBX8, CCAR1, CCAR2, CCDC12, CCDC127, CCDC137, CCDC138, CCDC181, CCDC191, CCDC50, CCDC59, CCDC71, CCDC71L, CCDC86, CCDC9, CCNL1, CCNT1, CCR9, CCT2, CCT3, CCT6A, CD2BP2, CDC16, CDC23, CDC27, CDC40, CDC5L, CDC73, CDCA2, CDCA5, CDCA7, CDCA7L, CDCA8, CDH3, CDK10, CDK11A, CDK12, CDK9, CDKN2AIP, CDYL, CEBPB, CEBPZ, CELF1, CENPB, CENPC, CENPF, CENPH, CENPI, CENPU, CENPV, CEP120, CEP128, CEP131, CEP135, CEP162, CEP170, CEP192, CEP350, CEP85L, CEPT1, CETN2, CFAP20, CFAP20DC, CFAP45, CFL1, CGN, CHAF1A, CHAF1B, CHAMP1, CHCHD3, CHCHD6, CHD1, CHD2, CHD4, CHD7, CHERP, CHMP1A, CHMP2A, CHMP4B, CHRAC1, CHTOP, CINP, CIRBP, CIZ1, CKAP2, CKAP4, CKB, CLASRP, CLDN3, CLDN7, CLK1, CLK2, CLK3, CLOCK, CLTA, CLTC, CLUH, CMAS, CMSS1, CNN3, CNTROB, COIL, COL22A1, CORO1C, COX4I1, COX5A, COX5B, COX6C, COX7A2, CP, CPOX, CPSF1, CPSF2, CPSF3, CPSF4, CPSF6, CPSF7, CPT1A, CREB1, CRNKL1, CROCC, CSE1L, CSNK1A1, CSNK1D, CSNK1E, CSNK1G2, CSNK2A1, CSNK2B, CSTF1, CSTF2, CSTF2T, CSTF3, CTBP1, CTBP2, CTCF, CTDSPL2, CTNNA1, CTNNB1, CTNND1, CTR9, CTTN, CUL1, CUL4A, CUL4B, CUX1, CWC15, CWC22, CWC25, CWC27, CYB5B, CYC1, CYFIP1, DAXX, DAZAP1, DBN1, DCAF13, DCD, DCHS2, DDB1, DDOST, DDX1, DDX10, DDX17, DDX18, DDX20, DDX21, DDX23, DDX24, DDX27, DDX28, DDX31, DDX39A, DDX39B, DDX3X, DDX41, DDX42, DDX46, DDX47, DDX49, DDX5, DDX50, DDX51, DDX52, DDX54, DDX55, DDX56, DDX6, DEK, DELE1, DES, DGCR8, DHX15, DHX16, DHX30, DHX33, DHX35, DHX36, DHX37, DHX8, DHX9, DIDO1, DIMT1, DKC1, DLC1, DLK1, DMAP1, DMD, DNAH1, DNAH9, DNAJA1, DNAJA3, DNAJB1, DNAJB6, DNAJC10, DNAJC11, DNAJC16, DNAJC9, DNMT1, DNMT3A, DNMT3B, DNTTIP1, DNTTIP2, DOCK7, DOCK8, DOCK9, DONSON, DPY30, DRC11L, DSC2, DSG1, DSG2, DSP, DST, DUOX2, DUSP11, DYNC1H1, DYNLL1, DYNLL2, DYRK1A, E2F3, EBNA1BP2, ECT2, EED, EEF1A1, EEF1A2, EEF1G, EEF2, EFTUD2, EGR1, EHMT1, EHMT2, EIF2AK2, EIF2S3, EIF4A1, EIF4A3, EIF5A2, EIF6, ELAVL1, ELOA, EMC2, EMD, EMG1, EMSY, ENDOD1, ENG, ENO1, ENY2, EP400, EPB41L5, EPHA7, EPPK1, EPRS1, ERBIN, ERH, ERICH3, ERLIN1, ERLIN2, ERMP1, ESAM, ESF1, ESRP1, EVPL, EVPLL, EXD2, EXOSC1, EXOSC10, EXOSC2, EXOSC3, EXOSC4, EXOSC5, EXOSC6, EXOSC7, EXOSC8, EXOSC9, EZH2, EZR, F2, FAM111A, FAM120A, FAM133B, FAM149A, FAM161A, FAM193A, FAM234B, FAM50A, FAP, FASN, FAU, FBL, FBN2, FBXO11, FBXO28, FBXO46, FBXW11, FCF1, FDFT1, FER, FIP1L1, FIZ1, FKBP8, FLACC1, FLII, FLNA, FLNB, FLNC, FLOT1, FLOT2, FMN2, FMR1, FOXK2, FOXRED1, FRA10AC1, FRG1, FRMD3, FRMPD4, FRYL, FSAF1, FTSJ3, FUBP3, FUS, FXR1, FXR2, FYTTD1, FZD6, G3BP1, GAA, GAD2, GALNT11, GAPDH, GAR1, GATAD2A, GATAD2B, GCC1, GDF15, GEMIN5, GFPT2, GHRHR, GIGYF2, GIPC1, GJC1, GLE1, GLG1, GLIPR2, GLYR1, GNA11, GNA14, GNAI1, GNAI2, GNAI3, GNAS, GNB1, GNB2, GNG10, GNG12, GNG5, GNG7, GNL2, GNL3, GOLGA8K, GOLM2, GPATCH1, GPATCH4, GPATCH8, GPD2, GPR158, GPRC5A, GPRC5C, GPX8, GRIN3B, GRN, GRSF1, GRWD1, GSDME, GSN, GSTP1, GTF2I, GTF3C1, GTF3C2, GTF3C3, GTF3C4, GTF3C5, GTPBP4, H1-0, H1-10, H1-2, H1-3, H1-4, H1-6, H2AC20, H2AC21, H2AC6, H2AX, H2AZ1, H2BC11, H2BC13, H2BC14, H2BC15, H2BC17, H2BC21, H2BC26, H2BC5, H2BK1, H3-4, H3-7, H3C1, H4C1, HACD2, HACD3, HADHA, HADHB, HAND2, HAP1, HBD, HCFC1, HDAC1, HDAC2, HDAC4, HEATR1, HELLS, HERC2, HFE, HIRA, HLA-A, HLA-C, HLA-F, HLTF, HMBS, HMGA1, HMGA2, HMGN1, HMGN2, HMGN3, HMGN4, HNRNPA0, HNRNPA1, HNRNPA2B1, HNRNPA3, HNRNPAB, HNRNPC, HNRNPD, HNRNPDL, HNRNPF, HNRNPH1, HNRNPH2, HNRNPH3, HNRNPK, HNRNPL, HNRNPLL, HNRNPM, HNRNPR, HNRNPU, HNRNPUL1, HNRNPUL2, HOXC9, HP, HP1BP3, HRG, HRNR, HSP90AA1, HSP90AB1, HSP90B1, HSPA1A, HSPA5, HSPA8, HSPA9, HSPB1, HSPD1, HSPH1, ICAM5, ICMT, IGF2BP2, IGF2BP3, IGHMBP2, IGLL5, IK, IL17C, IL22RA1, IL26, IL36R, ILF2, ILF3, IMMT, IMP3, IMP4, IMPDH2, INCENP, ING5, INO80, INTS1, INTS10, INTS11, INTS12, INTS14, INTS3, INTS5, INTS6, INTS7, IPO5, IQGAP1, IREB2, ISG20L2, ISY1, ITGB3, ITGB4, ITGB7, ITIH2, ITIH3, ITIH4, ITPR1, ITPR2, ITPR3, ITPRID2, ITSN2, IWS1, JADE1, JAKMIP1, JCAD, JSRP1, JUNB, JUND, JUP, KANSL1, KANSL2, KANSL3, KASH5, KAT6A, KAT7, KCNAB1, KCNS1, KDM1A, KDM1B, KDM2A, KDM5A, KEAP1, KHDRBS1, KHDRBS3, KHSRP, KIAA1671, KIDINS220, KIF14, KIF15, KIF16B, KIF20A, KIF22, KIF23, KIF2A, KIN, KLF16, KLF5, KLHL7, KLRK1, KMT2A, KMT2D, KMT5A, KNG1, KNOP1, KPNA1, KPNA2, KPNA3, KPNA6, KPNB1, KRI1, KRR1, KRT1, KRT10, KRT13, KRT14, KRT16, KRT17, KRT18, KRT19, KRT2, KRT23, KRT24, KRT4, KRT5, KRT6A, KRT6B, KRT7, KRT74, KRT77, KRT78, KRT8, KRT80, KRT82, KRT85, KRT9, KTN1, L3MBTL2, L3MBTL3, LAMA2, LAMA4, LAMB3, LAMB4, LARP4, LARP7, LAS1L, LBR, LCOR, LEMD2, LEMD3, LENG8, LGALS7, LIG3, LIMA1, LIN7C, LLGL2, LLPH, LMNA, LMNB1, LMNB2, LMO7, LMOD3, LRIF1, LRPPRC, LRRC20, LRRC30, LRRC59, LRRFIP2, LRRK2, LRWD1, LSM12, LSM2, LSM3, LSM4, LSM6, LSM7, LSM8, LSR, LUC7L, LUC7L2, LUC7L3, LYAR, LYN, LZTS2, MACF1, MACROH2A1, MACROH2A2, MAD2L2, MAFF, MAFG, MAFK, MAGEB2, MAGI1, MAGOH, MAK16, MAL2, MAP1B, MAP4, MAP7, MAPK3, MAST1, MAT2A, MATR3, MAVS, MAX, MBD1, MBD2, MBIP, MBOAT7, MCM10, MCM2, MCM3, MCM3AP, MCM5, MCM6, MCM7, MCRS1, MCU, MDC1, MDM4, MDN1, MEAF6, MECP2, MEN1, MEPCE, METAP1, MEX3D, MFAP1, MGA, MGARP, MGST2, MGST3, MIB1, MICAL1, MICOS10, MICOS13, MIPOL1, MIS12, MIS18BP1, MISP, MKI67, MKRN2, MLEC, MLF2, MMGT1, MMRN2, MORC2, MORF4L1, MORF4L2, MOV10, MOXD1, MPHOSPH10, MPHOSPH6, MPHOSPH8, MPRIP, MRM3, MRPL11, MRPL13, MRPL4, MRPS23, MRPS26, MRPS7, MRPS9, MRTO4, MSI2, MSL1, MT-CO2, MTA1, MTA2, MTA3, MTCH1, MTCH2, MTF2, MTFR1L, MTHFD2, MTPAP, MTREX, MTUS1, MTX1, MTX2, MTX3, MYADM, MYBBP1A, MYBPC1, MYCBP2, MYH10, MYH13, MYH14, MYH16, MYH9, MYL12A, MYL6, MYO10, MYO15A, MYO18A, MYO19, MYO1B, MYO1C, MYO1D, MYO5A, MYO5B, MYO5C, MYO6, MYO7B, MYOF, MYOM2, MZT1, NADK2, NAT10, NCAPD3, NCBP1, NCBP2, NCBP3, NCOA5, NDC1, NDUFA13, NDUFA8, NDUFB10, NDUFB4, NDUFS1, NDUFS7, NEB, NEDD8, NEMP1, NFAT5, NFATC1, NFATC2, NFIC, NFIX, NFRKB, NFXL1, NFYC, NGDN, NHP2, NIFK, NIP7, NIPBL, NIPSNAP1, NKAP, NKAPD1, NKRF, NKTR, NLE1, NLRC5, NMI, NOB1, NOC2L, NOC3L, NOC4L, NOL10, NOL11, NOL12, NOL6, NOL7, NOL8, NOL9, NOLC1, NOM1, NONO, NOP10, NOP14, NOP16, NOP2, NOP53, NOP56, NOP58, NOP9, NOPCHAP1, NOSIP, NPFFR2, NPM1, NPM3, NR2C2, NR2F2, NR2F6, NRF1, NSA2, NSD1, NSD2, NSD3, NSMCE1, NSMCE2, NSMCE3, NSMCE4A, NSUN5, NT5DC3, NT5E, NTHL1, NUCLEOLIN, NUDT16L1, NUDT21, NUMA1, NUP107, NUP133, NUP153, NUP155, NUP160, NUP188, NUP205, NUP210, NUP214, NUP35, NUP37, NUP42, NUP43, NUP50, NUP54, NUP58, NUP62, NUP85, NUP88, NUP93, NUP98, NVL, NXF1, OCIAD1, OCIAD2, OCLN, ODF2, OFD1, OGT, ONECUT3, OPTN, ORC1, ORC2, ORC3, OSBPL8, OSTC, OTULIN, OXA1L, OXSR1, PABPC1, PABPC4, PABPN1, PACSIN3, PAF1, PAK1IP1, PALS1, PARD3, PARN, PARP1, PATJ, PAXBP1, PBRM1, PCBP1, PCBP2, PCDH11Y, PCDHA6, PCGF6, PCID2, PCK2, PCM1, PCNA, PCNT, PDCD11, PDCD6, PDCD7, PDE4DIP, PDF, PDP1, PDS5A, PDS5B, PELP1, PES1, PFDN6, PFN1, PGAM2, PGAM5, PGK1, PHB1, PHB2, PHC1, PHC2, PHC3, PHF1, PHF10, PHF12, PHF2, PHF20, PHF20L1, PHF21A, PHF3, PHF5A, PHGDH, PHIP, PHLDB2, PHRF1, PIBF1, PIEZO2, PINX1, PISD, PKDREJ, PKM, PKP2, PKP3, PKP4, PLCD3, PLEC, PLEKHG3, PLGRKT, PLK1, PLRG1, PMF1, PML, PNISR, PNN, PNO1, PNPLA6, POC5, PODXL, POGZ, POLDIP3, POLE, POLR1A, POLR1B, POLR1C, POLR1D, POLR1E, POLR1F, POLR1G, POLR2A, POLR2B, POLR2C, POLR2D, POLR2E, POLR2I, POLR2K, POLR2L, POLRMT, POM121, POM121C, PON1, PON3, POP1, POP4, POP7, PORCN, PPAN, PPHLN1, PPIA, PPIB, PPIE, PPIG, PPIH, PPIL1, PPIL2, PPIL4, PPL, PPP1CA, PPP1CB, PPP1CC, PPP1R10, PPP1R12A, PPP1R13L, PPP1R17, PPP1R3A, PPP1R8, PPP1R9A, PPP1R9B, PPP2CB, PPP2R1A, PPWD1, PQBP1, PRAME, PRDM15, PRDX1, PRDX3, PRDX4, PREX1, PRH1, PRKACA, PRKAR2A, PRKDC, PRKRA, PRMT1, PRP4K, PRPF19, PRPF3, PRPF31, PRPF38A, PRPF38B, PRPF4, PRPF40A, PRPF6, PRPF8, PRR14, PRR3, PRR30, PRSS1, PRSS3, PSAP, PSIP1, PSPC1, PTBP1, PTBP3, PTDSS1, PTDSS2, PTGES3, PTPN1, PTPN13, PTRH1, PTRH2, PUF60, PUM1, PUM2, PUM3, PURA, PURB, PUSL1, PWP1, PWP2, PWWP2A, PYCR1, PYGL, QTMAN, RAB13, RAB14, RABEP1, RABGAP1L, RAC2, RACGAP1, RACK1, RAD18, RAD21, RAE1, RAI1, RAI14, RALY, RAN, RANBP2, RANGAP1, RAP1B, RAP1GDS1, RASGRF1, RAVER1, RBBP4, RBBP5, RBBP6, RBBP7, RBFOX2, RBM10, RBM12B, RBM14, RBM15, RBM15B, RBM17, RBM19, RBM22, RBM25, RBM26, RBM27, RBM28, RBM3, RBM34, RBM39, RBM4, RBM42, RBM45, RBM4B, RBM5, RBM6, RBM7, RBM8A, RBMS1, RBMX, RBMX2, RBMXL1, RCC1, RCL1, RCN2, RCOR1, RDH14, REXO4, RFC1, RFC2, RFC3, RFC4, RFC5, RFTN1, RFX1, RGPD1, RGPD5, RGPD8, RHBDD1, RHOT1, RHOT2, RICTOR, RIF1, RING1, RLF, RMDN3, RMP64, RNF17, RNF2, RNF40, RNPC3, RNPS1, RO60, RPA1, RPA3, RPF1, RPF2, RPL10, RPL10A, RPL11, RPL12, RPL13, RPL13A, RPL14, RPL15, RPL17, RPL18, RPL18A, RPL19, RPL21, RPL22, RPL22L1, RPL23, RPL23A, RPL24, RPL26, RPL26L1, RPL27, RPL27A, RPL28, RPL29, RPL3, RPL30, RPL31, RPL32, RPL34, RPL35, RPL35A, RPL36, RPL36A, RPL36AL, RPL37, RPL37A, RPL38, RPL39, RPL4, RPL5, RPL6, RPL7, RPL7A, RPL7L1, RPL8, RPL9, RPLP0, RPLP2, RPN1, RPN2, RPP25L, RPP30, RPP38, RPRD1A, RPRD1B, RPRD2, RPS10, RPS11, RPS12, RPS13, RPS14, RPS15A, RPS16, RPS17, RPS18, RPS19, RPS19BP1, RPS2, RPS20, RPS23, RPS24, RPS25, RPS26, RPS27, RPS27A, RPS27L, RPS28, RPS29, RPS3, RPS3A, RPS4X, RPS5, RPS6, RPS7, RPS8, RPS9, RPSA, RPUSD3, RRBP1, RREB1, RRP1, RRP12, RRP15, RRP1B, RRP36, RRP7A, RRP8, RRP9, RRS1, RSF1, RSL1D1, RSL24D1, RSRC1, RSRC2, RTCB, RTKN2, RTRAF, RUNX1, RUNX3, RUVBL1, RUVBL2, S100A10, S100A14, S100A16, S100A6, S100A8, S100A9, SACK1B, SACK1C, SACK1F, SACK1H, SACS, SAFB, SAFB2, SAMD1, SAMM50, SAP130, SAP18, SAP30, SAP30BP, SARNP, SART1, SART3, SAYSD1, SCAF1, SCAF11, SCD, SCN4B, SCRIB, SDAD1, SEC14L2, SEC16B, SEC31B, SEC61B, SEH1L, SENP1, SENP2, SENP3, SENP7, SERBP1, SERPINH1, SETD2, SF1, SF3A1, SF3A2, SF3A3, SF3B1, SF3B2, SF3B3, SF3B4, SF3B5, SF3B6, SFPQ, SFSWAP, SGPL1, SHANK3, SHMT2, SHROOM3, SHTN1, SIN3A, SIPA1L1, SIPA1L3, SKAP2, SKIC2, SLC25A1, SLC25A22, SLC25A27, SLC25A3, SLC25A31, SLC25A5, SLC25A6, SLC2A1, SLC39A7, SLC40A1, SLC43A2, SLC6A15, SLC75A1, SLCO2B1, SLFNL1, SLIRP, SLTM, SLU7, SLX9, SMARCA1, SMARCA2, SMARCA4, SMARCA5, SMARCB1, SMARCC1, SMARCC2, SMARCD1, SMARCD2, SMARCE1, SMC1A, SMC2, SMC3, SMC4, SMC5, SMC6, SMCHD1, SMN1, SMNDC1, SMPD4, SMPDL3B, SMU1, SNIP1, SNPH, SNRNP200, SNRNP27, SNRNP40, SNRNP70, SNRPA, SNRPA1, SNRPB, SNRPB2, SNRPC, SNRPD1, SNRPD2, SNRPD3, SNRPE, SNRPF, SNTB2, SNU13, SNW1, SNX30, SON, SP1, SP100, SP3, SPATA17, SPATA18, SPATA31D1, SPATS2, SPATS2L, SPCS2, SPECC1, SPECC1L, SPEN, SPG7, SPOUT1, SPRR4, SPTAN1, SPTBN1, SPTBN2, SPTBN5, SPTY2D1, SQSTM1, SRBD1, SRCAP, SREK1, SRFBP1, SRGN, SRP14, SRP72, SRP9, SRPK1, SRPK2, SRPRA, SRPRB, SRRM1, SRRM2, SRRT, SRSF1, SRSF10, SRSF11, SRSF2, SRSF3, SRSF4, SRSF5, SRSF6, SRSF7, SRSF8, SRSF9, SSBP1, SSH1, SSR3, SSR4, SSRP1, STAG1, STAG2, STARD3NL, STAU1, STAU2, STEEP1, STOML2, STRBP, STT3A, STT3B, SUB1, SUDS3, SUGP1, SUGP2, SUMO1, SUMO2, SUN1, SUN2, SUPT16H, SUPT4H1, SUPT5H, SUPT6H, SURF6, SUV39H1, SUV39H2, SUZ12, SVIL, SYF2, SYMPK, SYNCRIP, SYNE1, SYNE2, SYNE3, SYNJ2, TACC2, TAF1, TAF10, TAF12, TAF15, TAF3, TAF4, TAF4B, TAF5, TAF6, TAF7, TAF9, TAOK2, TAP1, TARDBP, TASOR, TASOR2, TAX1BP1, TBC1D5, TBL1XR1, TBL2, TBL3, TBP, TCERG1, TCERG1L, TCF20, TCF25, TCF3, TCF7L2, TCIRG1, TCOF1, TDRD15, TEAD1, TECR, TENT2, TENT4B, TERF2, TERF2IP, TEX10, TEX13D, TEX15, TFAM, TFAP2A, TFAP4, TFB1M, TFCP2, TFIP11, THBS1, THEM6, THOC1, THOC2, THOC3, THOC5, THOC6, THOC7, THRAP3, TIAL1, TIMELESS, TIMM21, TIMM23B, TIMM50, TJP1, TJP2, TJP3, TKT, TLN2, TM7SF2, TMA16, TMA7, TMCO6, TMED10, TMEM11, TMEM200B, TMEM201, TMEM209, TMEM214, TMEM33, TMEM43, TMEM63B, TMOD3, TMPO, TMUB1, TNFRSF8, TNIP1, TNNT2, TNPO1, TNRC18, TNXB, TOE1, TOMM20, TOMM22, TOMM40, TOMM5, TONSL, TOP1, TOP2A, TOP2B, TOR1AIP1, TOX4, TP53BP1, TP53I13, TPI1, TPR, TPRN, TPX2, TRA2A, TRA2B, TRABD, TRIM25, TRIM26, TRIM27, TRIM28, TRIM4, TRIM41, TRIP11, TRIP12, TRRAP, TRUB2, TSLIG3A, TSPYL1, TTC14, TTF1, TTF2, TTN, TUBA1C, TUBA4A, TUBB, TUBB1, TUBB4A, TUBB4B, TUFM, TWNK, U2AF1, U2AF2, U2SURP, UACA, UBA2, UBAC2, UBE4B, UBL5, UBN1, UBN2, UBP1, UBR2, UBTF, UGT2B17, UHRF1, UNC13B, UPF1, UQCC3, URB1, URB2, USF1, USF2, USF3, USP30, USP36, USP39, USP47, USP6NL, USP7, USP9Y, UTP11, UTP14A, UTP14C, UTP15, UTP18, UTP20, UTP23, UTP25, UTP3, UTP4, UTP6, UTRN, VAPA, VAPB, VCP, VDAC1, VDAC2, VDAC3, VEZF1, VIRMA, VPS11, VPS4A, VPS54, VPS72, VRK1, VRK2, VRK3, VTN, WBP11, WBP4, WDR1, WDR12, WDR18, WDR3, WDR33, WDR36, WDR43, WDR46, WDR5, WDR55, WDR74, WDR75, WDR76, WDR82, WDR87, WDR89, WIZ, WNT10A, WRN, WTAP, XAB2, XIRP1, XIRP2, XPC, XPR1, XRCC1, XRCC5, XRCC6, XRN2, YBX1, YBX3, YEATS2, YEATS4, YES1, YLPM1, YME1L1, YTHDC1, YTHDF2, YWHAB, YWHAG, YWHAH, YWHAQ, YWHAZ, YY2, ZBED2, ZBTB10, ZBTB20, ZBTB33, ZBTB4, ZBTB7A, ZC3H11A, ZC3H11B, ZC3H13, ZC3H14, ZC3H18, ZC3HAV1, ZCCHC10, ZCCHC7, ZCCHC8, ZCCHC9, ZFAND3, ZFR, ZFY, ZKSCAN1, ZMAT2, ZMYM3, ZMYM4, ZMYND11, ZMYND8, ZNF112, ZNF148, ZNF184, ZNF234, ZNF24, ZNF280C, ZNF280D, ZNF281, ZNF292, ZNF317, ZNF32, ZNF326, ZNF346, ZNF384, ZNF385A, ZNF385B, ZNF407, ZNF446, ZNF462, ZNF48, ZNF512, ZNF512B, ZNF518B, ZNF536, ZNF581, ZNF592, ZNF598, ZNF616, ZNF618, ZNF629, ZNF638, ZNF644, ZNF646, ZNF668, ZNF687, ZNF800, ZNF888, ZNF93

Column: 41467_2024_51847_MOESM5_ESM.xlsx-Top_MTHFD2_nuclear_interactors-Ensembl
Genes (88): AKAP8L, ARFIP1, ARIH1, ATAD1, BANF1, CDC25C, CDC73, CIAO1, CNBP, CNN2, CNOT2, CRYBG1, CTR9, CTSB, DCAF13, DDB1, DIMT1, DNMT3B, DYNLL2, ELAC2, ELP2, ERCC2, EXOSC1, HMGB2, ILKAP, KCMF1, KDM1A, KIF4A, KMT5A, LIG3, MAD1L1, MAP1S, MCM7, MED14, METAP1, MGST3, MRPL2, MTHFD2, NELFB, NEMF, NFIC, NPM3, NUBP2, OAS3, PAF1, PHF12, PHF6, PHLDA1, PIH1D1, PLK1, PLOD1, POLA1, POLR1F, POLR2L, POLR3A, PPM1G, PPP6C, PRKAA1, PRKAB1, PRKAG1, PRKAG2, PRMT1, PTGES3, RABGGTA, RACGAP1, RB1, RBBP5, RNH1, RPP30, RPP38, RPS6KA1, RPS6KA3, RUFY1, SACM1L, SMTN, SPATS2L, TCERG1, TEAD1, TIAL1, TPR, TRIM27, TRRAP, UPF1, VPS72, VRK3, WDR12, WDR76, WDR77

Column: 41467_2024_51847_MOESM5_ESM.xlsx-Top_MTHFD2_nuclear_interactors-Gene_name
Genes (87): AKAP8L, ARFIP1, ARIH1, ATAD1, BANF1, CDC25C, CDC73, CIAO1, CNBP, CNN2, CNOT2, CTR9, CTSB, DCAF13, DDB1, DIMT1, DNMT3B, DYNLL2, ELAC2, ELP2, ERCC2, EXOSC1, HMGB2, ILKAP, KCMF1, KDM1A, KIF4A, KMT5A, LIG3, MAD1L1, MAP1S, MCM7, MED14, METAP1, MGST3, MRPL2, MTHFD2, NELFB, NEMF, NFIC, NPM3, NUBP2, OAS3, PAF1, PHF12, PHF6, PHLDA1, PIH1D1, PLK1, PLOD1, POLA1, POLR1F, POLR2L, POLR3A, PPM1G, PPP6C, PRKAA1, PRKAB1, PRKAG1, PRKAG2, PRMT1, PTGES3, RABGGTA, RACGAP1, RB1, RBBP5, RNH1, RPP30, RPP38, RPS6KA1, RPS6KA3, RUFY1, SACM1L, SMTN, SPATS2L, TCERG1, TEAD1, TIAL1, TPR, TRIM27, TRRAP, UPF1, VPS72, VRK3, WDR12, WDR76, WDR77

Column: 41467_2024_51847_MOESM6_ESM.xlsx-MTHFD2-Ensembl_Gene_ID
Genes (80): ABCE1, ANLN, ARHGAP11A, BUB1, BUB1B, CALU, CCNA2, CCNB2, CCT4, CENPE, CENPI, CENPN, CEP55, CHAC2, CIP2A, CKAP2L, CLSPN, DBF4, DDIAS, DDX21, DEPDC1, DLGAP5, DSCC1, ECT2, EIF2S2, ESCO2, EXO1, FANCB, GARS1, GART, GTPBP4, HMMR, HNRNPC, HSPD1, IARS1, KIF11, KIF14, KIF18A, KIF23, KNL1, KPNA2, KPNB1, MAD2L1, MARS1, MCM10, MCM6, MCMBP, MELK, MRPL19, MSH2, NCAPG, NCAPH, NDC1, NEK2, NOLC1, NUDCD1, PAICS, PARPBP, PNO1, PNPT1, PPAT, PRC1, PRIM1, PTGES3, RACGAP1, RAD51AP1, RRM2, SELENOI, SGO2, STIL, TARS1, TMPO, TTK, USP1, USP39, WDHD1, WDR43, XPOT, YARS1, ZWILCH

Column: 41467_2024_51847_MOESM8_ESM.xlsx-DEG_KO1vsWT_initial-HGNC_symbol
Genes (155): A2M, ACSL5, ADAM19, ALPK2, AMIGO2, ANK1, ANKFN1, ANKRD22, ANXA10, AOAH, AP3B2, ASNS, ATP2C2, ATXN1, BCL11A, BEST1, BMF, BMP4, BTN3A1, BTN3A3, CAVIN2, CCDC198, CEND1, CHAC1, CHST4, CLEC3B, COL3A1, COL5A1, CPA4, CPED1, CREB3L3, CRPPA, CSRNP3, CYP24A1, CYP2C9, CYP4F12, DCLK1, DDX3Y, DEK, DENND2A, EBI3, EDAR, EGR3, ELF5, ENPP2, EPHB1, EXO5, FABP6, FAT4, FLRT3, FN1, FOXC1, FOXQ1, FSTL5, GCNT3, GFY, GGT5, GMDS, GNA15, GPC5, GPR55, GRM8, HPSE2, HTR3A, HYAL1, ID4, IL32, INHBE, INPP5D, KCND3, KCNH8, KCNQ3, KIAA0040, KLHDC7A, KLHDC9, KRT23, LAMA4, LAMB1, LARGE1, LCN2, LOXL4, LURAP1L, LYZ, MAGEB6, MANSC4, MAP2K6, MBOAT1, MMP19, MTHFD2, MUC12, MYL2, NCAM1, NCKAP1L, NPY1R, NRG1, NRP1, NTF3, PALLD, PCED1B, PODXL2, PROM2, PRSS33, PSAPL1, PTCHD4, PTGS2, PXDN, RAB7B, RBBP8NL, RNF144B, RNF43, RPS4Y1, RUBCNL, SAMD3, SAT1, SEMA3A, SLC40A1, SLC7A11, SMAD7, SNTB1, SOX4, SPARC, SPOCK3, SPTLC3, STC1, STK32A, SUSD4, SYCP2L, TACSTD2, TBC1D19, TBC1D7, TBL1X, TENM3, TM4SF18, TMEM132B, TMEM200A, TMPRSS13, TMPRSS4, TNFSF10, TNFSF18, TRANK1, TREH, TRIB3, TRIM38, TTC22, TUBAL3, UPB1, VASH2, VSNL1, WNT16, ZNF184, ZNF391, ZNF426, ZNF493, ZNF595, ZNF804A

Column: 41467_2024_51847_MOESM8_ESM.xlsx-DEG_KO1vsWT_late-HGNC_symbol
Genes (163): ACSL5, ADAM19, ADGRG2, AKR1C3, ALDH1A2, AMIGO2, ANGPT2, ANK1, ANKFN1, ANKRD1, ANKRD2, ANXA10, AP3B2, AREG, ATXN1, BCL11A, BDNF, BMF, BTN3A3, CAPN13, CAPN6, CAVIN2, CCDC102B, CCDC198, CCDC68, CD96, CEMIP, CHAC1, CLEC3B, CNTNAP3B, CPA4, CPED1, CPQ, CRPPA, CSRNP3, CYP2C9, CYRIA, DCLK1, DDX3Y, DEK, EGR3, ENPP2, EPHB1, EXO5, FABP6, FLRT3, FOXC1, FOXQ1, FSTL5, GAS1, GCNT3, GFY, GGT5, GMDS, GNA15, GPC5, GRIN2B, GRM8, H3C6, HAS3, HPSE2, HS6ST3, ICAM1, ID4, IFI35, IGFBP5, IGSF11, IL32, INAVA, INHBE, KCND3, KCNH8, KCNQ3, KIAA0040, KIRREL2, KLHDC9, KLRC3, LAMA4, LARGE1, LCN2, LHFPL6, LIN28A, LOXL4, LRG1, LRP1B, LYL1, MAP2K6, MBOAT1, MMP19, MMP7, MYL2, NCAM1, NCKAP1L, NPY1R, NQO2, NRG1, NRP1, OR51I1, OR51I2, OR52D1, PALLD, PCED1B, PDE3A, PDGFC, PLEKHA6, PODXL2, PRICKLE2, PRSS33, PTGS1, PTGS2, PTPRZ1, PXDN, RNF144B, RNF43, RPH3A, RPS4Y1, RUBCNL, SAMD3, SAMD5, SAT1, SEMA3A, SERPINE1, SKAP2, SKIDA1, SLC1A3, SLC40A1, SLPI, SNTB1, SOX4, SPARC, SPATA18, SPOCK3, SPTLC3, STEAP4, STK32A, SULT2B1, SUSD4, SYCP2L, SYNPO2, TACSTD2, TBC1D19, TBL1X, TBX4, TGFB2, TIMP3, TM4SF18, TMEM132B, TMEM150C, TMEM200A, TMPRSS4, TNFSF10, TRANK1, TRPV4, TTC22, TUBAL3, UPB1, VSNL1, WNT16, ZNF391, ZNF426, ZNF493, ZNF595, ZNF804A

Column: 41467_2024_51847_MOESM8_ESM.xlsx-DEG_KO1vsWT_common-HGNC_symbol
Genes (922): A2M, AADAC, ABCC3, ABT1, ACOT13, ACP7, ACSL5, ACTA2, ACTR6, ADAM19, ADAM8, ADAMTS16, ADAMTS6, ADGRD1, ADGRF1, ADGRG2, ADGRG6, ADK, ADM2, AEN, AFAP1L1, AFAP1L2, AGA, AGFG2, AK4, AKAP12, AKAP9, AKR1C3, AKTIP, ALB, ALDH1A2, ALDH5A1, ALS2, AMH, AMIGO2, AMN, AMOTL2, ANGPT2, ANK1, ANKFN1, ANKIB1, ANKK1, ANKMY2, ANKRD2, ANKRD33B, ANTXR2, ANXA10, ANXA9, AOAH, AOPEP, AP3B2, APC2, APLN, APOBEC3G, APOD, AQP3, ARC, AREG, ARG2, ARHGAP22, ARHGAP24, ARHGEF40, ARK2C, ARMC12, ARMC3, ARSJ, ART5, ARV1, ASAP2, ASIC3, ASNS, ASPH, ASPNAT, ATF6B, ATOSA, ATOX1, ATP10D, ATP2C2, ATP9A, ATXN1, B3GAT1, BACE2, BCAR3, BCL11A, BCL11B, BCL2L15, BCL6, BCO2, BDH2, BDNF, BEST1, BHLHE40, BIRC3, BLACAT1, BLOC1S5, BLTP3B, BMERB1, BMF, BMP4, BMP6, BPHL, BSN, BSPRY, BTBD3, BTN1A1, BTN2A1, BTN2A2, BTN3A1, BTN3A2, BTN3A3, C1orf116, C1orf210, C20orf96, C3, C6orf62, C8G, CA2, CACNA1I, CALCOCO2, CALCRL, CAMK4, CAPN8, CARD11, CARD9, CARMIL1, CARS1, CASP10, CASS4, CASZ1, CAV1, CAVIN2, CBLB, CCDC198, CCDC40, CCDC50, CCDC68, CCDC80, CCN1, CCN3, CCNG2, CD163L1, CD24, CD83, CDH1, CDH15, CDH22, CDK6, CDKAL1, CDKN1A, CDKN2B, CDYL, CEACAM1, CEBPB, CEMIP, CEND1, CENPC, CFAP410, CFAP58, CFAP96, CHAC1, CHCHD7, CHDH, CHST2, CHST7, CITED4, CLDN7, CLEC3B, CLGN, CLIC3, CLIC4, CNIH3, CNTNAP3B, COL12A1, COL15A1, COL6A1, COL9A3, COMMD10, CORIN, CORO1A, CORO2B, CPA4, CPED1, CPM, CPQ, CPT1C, CRABP2, CRACDL, CRAT, CRPPA, CRYBG1, CRYBG2, CSRNP1, CSRNP3, CSTF1, CSTF3, CTDSPL, CUEDC1, CXCL8, CXCR4, CXXC4, CYB5R2, CYP24A1, CYP2C9, CYP4F11, CYP4F12, CYP4F2, CYP4F3, CYRIA, CYTH4, DCLK1, DDB2, DDIT3, DDIT4, DDN, DDX3Y, DDX60L, DEK, DENND2A, DEPDC4, DEPTOR, DHRS2, DISC1, DLG4, DLL4, DMBX1, DNAH6, DNAJC12, DNASE1L2, DNHD1, DPP4, DPYD, DPYSL2, DRAXIN, DRC5, DRD1, DSC3, DSP, DTNBP1, DUSP2, DUSP22, DUSP4, DYNC1H1, ECI2, EDAR, EEF1E1, EFCAB12, EFNA1, EGR1, EGR3, EHBP1, EIF4EBP1, EIF5B, ELF5, EML1, EMP1, ENC1, ENPP2, ENPP5, ENTREP2, EPHA8, EPHB1, EPS8, ERBB3, ERN2, ERRFI1, ESRP1, ESRRB, ETV1, EVPL, EXO5, EXOC2, F2R, FAAH2, FABP6, FAM107B, FAM110C, FAM161A, FAM227A, FAM229B, FAM241A, FAM3C, FAM78A, FARS2, FAT4, FBXO10, FBXO2, FDXR, FGD6, FGFBP1, FGFR3, FLRT3, FN1, FN3K, FOS, FOSB, FOXC1, FOXL2NB, FOXQ1, FRMD3, FRMPD2, FRRS1, FSTL5, FXYD6, FYN, FZD1, GABRE, GABRR2, GADD45A, GALNT3, GARS1, GAS1, GAS6, GCNT3, GCOM1, GDF11, GDPD1, GEMIN5, GFI1, GFOD1, GFY, GGT5, GGT7, GJB5, GKAP1, GLDC, GLI1, GLMP, GLRX, GLT8D2, GMDS, GMNN, GMPR, GNA15, GNE, GOLT1A, GPAT3, GPC1, GPC2, GPC5, GPLD1, GPR143, GPR37, GPR55, GPT2, GRAMD1C, GRB10, GRHL1, GRHL2, GRIK4, GRIN2B, GRIN2C, GRM8, H2AC6, H3C6, HAPLN3, HAS3, HCFC1R1, HERPUD1, HEY1, HIBCH, HIVEP1, HIVEP2, HKDC1, HMGN4, HMGN5, HOXA3, HPSE2, HR, HS3ST1, HS3ST3B1, HS6ST1, HS6ST3, HSH2D, HSPA2, HSPA4L, HSPH1, HTR3A, HTR6, HTR7, HYAL1, HYAL3, IBTK, ICAM1, ID4, IER2, IFI35, IFIH1, IFITM1, IGF2BP3, IGFBP2, IGFBP5, IGFBP6, IL17RB, IL17RE, IL1R1, IL1RAP, IL21R, IL22RA1, IL31RA, IL32, IL4R, ILDR2, INAVA, ING4, INHBE, INPP5D, INSYN1, IRAK2, IRS1, IRX6, ISL2, ISM1, ITGA2, ITGA9, ITGAX, ITGB5, JAG2, JARID2, JDP2, JUN, JUNB, KALRN, KCNC3, KCND3, KCNG3, KCNH8, KCNJ12, KCNK5, KCNQ3, KCNS3, KDM1B, KDM5B, KDM7A, KDR, KIAA0040, KIAA0319, KIF13A, KIF21B, KIRREL2, KLF10, KLF11, KLF4, KLF9, KLHDC7A, KLHDC9, KLHL24, KLHL30, KLK1, KLK5, KLRC4-KLRK1, KRT13, KRT23, LAMA4, LAMB1, LAMB3, LAMC2, LAMP3, LARGE1, LAT2, LCN2, LCP1, LDLRAD1, LGI3, LIPH, LMBR1L, LMBRD1, LMO1, LMO4, LMO7, LNX1, LONRF3, LOXL4, LRAT, LRATD2, LRG1, LRP1B, LRRC75B, LRRIQ1, LTBP1, LURAP1L, LYL1, LYNX1, LYPD3, LYPD6B, LYRM4, LYZ, MACC1, MACROD2, MAMDC2, MAOB, MAP2K6, MAP3K5, MAPK15, MAPK8IP2, MARCKS, MAT1A, MB21D2, MBOAT1, MCC, METRN, MEX3A, MGAM, MINAR1, MIPEP, MMP19, MMP7, MNAT1, MOK, MOSMO, MOXD1, MRGPRF, MRPS6, MRS2, MSX2, MTHFD2, MUC12, MYBL1, MYL2, MYLIP, MYLK2, MYLK4, MYO1E, MYRIP, MYZAP, NAB2, NANOS1, NCAM1, NCKAP1L, NEBL, NECTIN3, NEDD4, NEK3, NFASC, NIBAN1, NIBAN3, NOL7, NOTCH3, NOTUM, NOX5, NPTXR, NPY1R, NQO2, NR4A1, NR4A2, NRG1, NRP1, NRP2, NT5E, NTF3, NTSR1, NUDT7, NUP153, NYAP1, OASL, ODAD2, ODF2L, OLFM1, OR51B5, OR51I1, OR51I2, OR52D1, OSBPL3, OSBPL6, OSCP1, OVOL1, P2RX5, PABIR1, PABPN1L, PADI3, PAK1IP1, PALLD, PBXIP1, PCBP3, PCDH12, PCDHGB2, PCED1B, PCK2, PCOLCE2, PCSK5, PDE3A, PDE5A, PDGFA, PDGFC, PDGFRB, PDLIM3, PDLIM5, PELI2, PGM2L1, PHF24, PHGDH, PHLDA3, PHLDB2, PIK3R1, PIK3R3, PIPOX, PKIB, PKIG, PLA2G4D, PLAUR, PLCB2, PLEKHA4, PLEKHA6, PLEKHA7, PLEKHH2, PLEKHS1, PLK2, PMAIP1, PMEL, PODXL2, POLR1G, POPDC3, PPARG, PPFIBP1, PPFIBP2, PPP1R21, PPP2R5A, PRICKLE2, PRKD3, PRKG2, PRMT6, PROM2, PROS1, PRP4K, PRPH, PRR36, PRSS16, PRSS23, PRSS3, PRSS33, PRSS8, PSAPL1, PSAT1, PSD2, PSMG4, PTCHD4, PTGDR2, PTGS1, PTGS2, PTPN14, PTPRG, PTPRN2, PTPRU, PTPRZ1, PWWP3B, PXDC1, PXDN, PYGM, RAB27B, RAB3B, RAB7B, RADIL, RAET1L, RANBP9, RASGRP2, RASIP1, RASSF6, RBBP8NL, RBCK1, RBM20, RBM24, RBM47, RBP1, REEP3, RELL2, REPS2, RGL1, RGL2, RGS2, RHBDF1, RHBG, RHOBTB1, RIMS2, RINL, RIOK1, RIPK1, RNF122, RNF128, RNF144B, RNF182, RNF24, RNF43, RORC, RPH3A, RPP40, RPS27L, RPS4Y1, RPS6KA5, RTN4RL1, RUBCNL, S100A2, S100A3, S100A4, S100A6, SACK1B, SACK1E, SALL4, SAMD3, SAMD4A, SAMD5, SARAF, SARS1, SAT1, SCAMP5, SCG2, SCN3B, SCN4A, SCYL2, SDC1, SEMA3A, SEMA3B, SEMA3C, SEMA3D, SEMA3E, SERHL2, SERPINB1, SERPINB6, SERPINB8, SERPINB9, SERPINE1, SERPINH1, SESTD1, SGK1, SGPP2, SGSM1, SH2B3, SH2D1B, SH3RF1, SH3TC2, SIGLEC10, SIRT5, SIX3, SKAP2, SKIDA1, SLC19A1, SLC1A1, SLC1A3, SLC1A4, SLC1A5, SLC22A23, SLC26A7, SLC2A3, SLC35B3, SLC35F3, SLC37A1, SLC37A2, SLC38A3, SLC40A1, SLC43A1, SLC44A2, SLC45A1, SLC4A8, SLC7A11, SLCO2A1, SLCO3A1, SLIT1, SLIT2, SLPI, SMAD7, SMAGP, SMIM13, SMIM14, SMPDL3A, SNRNP48, SNTB1, SOBP, SOWAHB, SOX4, SOX8, SPARC, SPNS2, SPNS3, SPOCK3, SPP1, SPTB, SPTLC3, SQLE, SRGAP1, SRPX2, SSR1, ST6GALNAC3, STAT4, STC2, STEAP1, STEAP4, STK32A, STK39, STMN3, STPG1, SULT2B1, SUSD4, SYCP2L, SYK, SYNM, SYNPO2, SYT11, SYTL5, TACSTD2, TBC1D19, TBC1D2, TBC1D5, TBC1D7, TBCD, TBL1X, TCEA3, TCN1, TCP11L2, TDP2, TENM3, TEX36, TF, TFAP2A, TFPI, TGFB2, TGFBR3, TIGAR, TIMM17B, TLL2, TLR1, TLR6, TM4SF18, TMEM125, TMEM131L, TMEM132B, TMEM14B, TMEM14C, TMEM150C, TMEM170B, TMEM200A, TMEM205, TMEM40, TMEM45A, TMEM88, TMIE, TMPRSS13, TMPRSS4, TNFRSF10C, TNFRSF19, TNFSF10, TNFSF9, TNKS2, TNNC1, TNS3, TP53INP2, TPM1, TPMT, TRABD2B, TRANK1, TREH, TRHDE, TRIB3, TRIM22, TRIM36, TRIM38, TRIP6, TRPV4, TSC22D1, TSNAXIP1, TSPAN1, TSPAN12, TSPAN13, TSPAN5, TTC22, TTC9, TUBA1A, TUBA4A, TUBAL3, TUBB2A, TUBE1, TWIST1, TXNDC5, UBE2E3, ULBP1, UNC13D, UNC5B, UPB1, UPP1, VASH2, VCAN, VEPH1, VIM, VSIR, VSNL1, WASF3, WLS, WNT10B, WNT16, WNT2B, WRNIP1, WWOX, XDH, XRCC4, YPEL1, ZBED3, ZBTB18, ZBTB8B, ZC3H12B, ZCCHC12, ZFP36, ZHX2, ZNF134, ZNF184, ZNF222, ZNF239, ZNF322, ZNF385A, ZNF385B, ZNF391, ZNF426, ZNF469, ZNF488, ZNF493, ZNF516, ZNF525, ZNF550, ZNF595, ZNF608, ZNF613, ZNF711, ZNF804A, ZNF821, ZNF845, ZWINT

Column: 41467_2024_51847_MOESM11_ESM.xlsx-differential_essential_KOvsWT-Gene; 41467_2024_51847_MOESM11_ESM.xlsx-differential_essential_KOvsWT-ensembl_gene_id; 41467_2024_51847_MOESM11_ESM.xlsx-differential_essential_KOvsWT-hgnc_symbol
Genes (78): ADA2, ADGRD1, AFG2B, ANKRD34A, AQP7, ARID5A, ATP5PD, BCOR, C9orf57, CARM1, CCDC32, CCT5, CFB, CFLAR, CHMP5, CLVS2, CPSF4L, DCLK3, DENR, DMPK, ELOVL6, ERCC6L, FREM1, GGT5, GP1BA, H3C13, HPSE, HSPD1, HTR6, KPNA2, LAMA1, LIAS, LRRC52, MCEMP1, MOGS, MPDU1, MSN, MSRB2, MXRA5, NRM, NUB1, NUP160, OR13H1, OR51L1, PDGFRA, POLRMT, PRAMEF17, PTK6, PTPRH, QTRT1, RAMAC, RARB, REP15, RNF19A, RNF7, RPL23, RRAGB, RWDD4, RYR3, SLC30A9, SMARCD2, SYN2, TBCA, TCEAL2, TGFBR3L, TIMM44, TLR7, TOP2A, TTC17, UTP3, WAPL, WWC2, XKR4, XRN2, YRDC, ZC3H12A, ZNF354A, ZSCAN29
